Paper: PMC10961875
Source: Rummagene, which extracts columns of genes from supplementary tables. Genes are given as human symbols even where the study used another organism, and not in the table's order.

Column: IWJ-21-e14596.nxml-TABLE_2-PRJNA320473
Genes (5): PTGFR PTGFRN TGFA TGFBR2 TGFBR3

Column: IWJ-21-e14596.nxml-TABLE_2-Unnamed_1
Genes (6): PTGFR PTGFRN TGFA TGFBR2 TGFBR3 TGFBR3L

Column: IWJ-21-e14596.nxml-TABLE_3-Gene
Genes (7): COL1A1 COL1A2 COL3A1 EGF MMP1 MMP3 MMP9

Column: IWJ-21-e14596.nxml-TABLE_4-Final_gene; IWJ-21-e14596.nxml-TABLE_5-Protein
Genes (10): COL1A1 COL1A2 COL3A1 EGF PTGFR PTGFRN TGFA TGFBR2 TGFBR3 TGFBR3L
